Paper: PMC6660200
Source: Rummagene, which extracts columns of genes from supplementary tables. Genes are given as human symbols even where the study used another organism, and not in the table's order.

Column: v1.xml-Table_5-Target
Genes (12): ALK ATP6V0A2 CDK4 EGFR HDAC9 IGF1R MAP2K7 MDM2 TOP2A TUBB1 XIAP ZHX2
